Paper: PMC12808539
Gene lists read by software from the paper's tables and supplementary files (Rummagene). Names were converted to human gene symbols, whatever the organism studied; row order is not kept.

Column: ioaf209.nxml-Table_1-Koala_prostate_PS
Genes (9): AGR2, CPE, ECM1, EDIL3, ENDOD1, F3, FAM174B, HEXB, NUCB1

Column: ioaf209.nxml-Table_1-Unnamed_4
Genes (6): ASPN, CTSD, GLA, PAM, QPCT, TNXB

Column: supplementary_data_1_ioaf209.xlsx-Sheet1-Gene_Names_Uniprot_conversion
Genes (2390): A2M, AAK1, AAMDC, AARS1, AARSD1, AASS, ABAT, ABCD3, ABCE1, ABCF1, ABCG2, ABHD11, ABHD14B, ABI1, ABI3BP, ABLIM1, ABTB1, ACAA1, ACAA2, ACAD8, ACADL, ACADM, ACADS, ACADVL, ACAT1, ACAT2, ACBD3, ACIN1, ACLY, ACO1, ACO2, ACOT13, ACOT7, ACOT9, ACOX1, ACOX2, ACP1, ACSF2, ACSL1, ACSS1, ACTA1, ACTBL2, ACTG2, ACTL6A, ACTN1, ACTN4, ACTR10, ACTR1A, ACTR1B, ACTR2, ACTR3, ACY1, ADAM10, ADAR, ADD1, ADD3, ADHFE1, ADIPOQ, ADIRF, ADK, ADPRS, ADSL, AEBP1, AFDN, AGL, AGPAT1, AGPS, AGR2, AGRN, AGT, AHCY, AHCYL1, AHNAK, AHSA1, AHSG, AIFM1, AIMP1, AIMP2, AK1, AK2, AK3, AKAP12, AKR1A1, AKR1B1, AKR1E2, ALAD, ALCAM, ALDH16A1, ALDH18A1, ALDH1A2, ALDH1A3, ALDH1L1, ALDH2, ALDH3A2, ALDH4A1, ALDH6A1, ALDH7A1, ALDH9A1, ALDOA, ALDOC, ALG5, ALYREF, AMBP, AMT, ANK3, ANKFY1, ANO1, ANO10, ANP32A, ANP32E, ANPEP, ANXA1, ANXA11, ANXA2, ANXA3, ANXA4, ANXA5, ANXA6, ANXA7, AOC3, AOX1, AP1B1, AP1G1, AP1M2, AP1S2, AP2A1, AP2A2, AP2B1, AP2M1, AP2S1, AP3B1, AP3D1, AP3M1, AP3S1, APEH, APEX1, API5, APMAP, APOA1, APOA2, APOB, APOE, APOH, APPL1, APPL2, AQP5, ARB2A, ARCN1, ARF3, ARF4, ARF6, ARFGAP3, ARFGEF2, ARHGAP1, ARHGDIA, ARHGDIB, ARHGDIG, ARL1, ARL2, ARL3, ARL6IP1, ARL6IP5, ARL8A, ARL8B, ARL9, ARMC8, ARPC1A, ARPC1B, ARPC2, ARPC3, ARPC4, ARPC5, ARPC5L, ARSL, ARVCF, ASAH1, ASB2, ASL, ASMTL, ASPH, ASPN, ASPRV1, ASS1, ATAD1, ATF1, ATG3, ATG7, ATIC, ATL1, ATL3, ATOX1, ATP13A1, ATP1A1, ATP1A2, ATP1B1, ATP1B3, ATP2A1, ATP2A2, ATP2A3, ATP2B1, ATP2B4, ATP5F1A, ATP5F1B, ATP5F1C, ATP5F1D, ATP5F1E, ATP5IF1, ATP5ME, ATP5MF, ATP5MG, ATP5MK, ATP5PB, ATP5PD, ATP5PF, ATP5PO, ATP6V0A1, ATP6V0C, ATP6V0D1, ATP6V1A, ATP6V1B2, ATP6V1E1, ATP6V1G1, ATP6V1H, ATP8A1, AUH, B2M, B4GALT5, BAAT, BAG2, BAG3, BAG6, BAIAP2L1, BAIAP3, BANF1, BASP1, BBOX1, BCAM, BCAP29, BCAP31, BCAS2, BCAT2, BCKDHA, BCKDHB, BCL2L13, BCLAF1, BGN, BIN1, BLMH, BLVRA, BLVRB, BOK, BPGM, BPNT1, BRI3BP, BROX, BSG, BTF3L4, BUB3, BZW1, C1QA, C1QBP, C1S, C2, C3, C4A, C4BPA, C5, C9, CA2, CA3, CAB39L, CACNA2D1, CACYBP, CAD, CADM1, CALD1, CALR, CALU, CAMK2D, CAMK2G, CAND1, CANX, CAP1, CAP2, CAPG, CAPN1, CAPN2, CAPN5, CAPN6, CAPNS1, CAPRIN1, CAPZA1, CAPZA2, CAPZB, CARHSP1, CARM1, CARMIL1, CASK, CASP3, CASS4, CAST, CAT, CAV1, CAV2, CAVIN1, CAVIN2, CAVIN3, CBS, CBX1, CBX3, CBX5, CCAR1, CCAR2, CCDC127, CCDC25, CCDC47, CCDC6, CCS, CCT2, CCT3, CCT4, CCT5, CCT6A, CCT7, CCT8, CD109, CD14, CD151, CD34, CD44, CD59, CD63, CD81, CD9, CDA, CDC37, CDC42, CDC50A, CDC5L, CDH1, CDH13, CDH19, CDIPT, CDK5, CDK5RAP3, CDS2, CDV3, CELF1, CENPF, CENPV, CEP170B, CEPT1, CERT1, CFB, CFI, CFL1, CFL2, CFTR, CGN, CHCHD2, CHCHD3, CHCHD6, CHD1L, CHD3, CHD4, CHERP, CHID1, CHMP2A, CHMP3, CHMP4B, CHMP5, CHORDC1, CHP1, CHTOP, CIRBP, CISD1, CISD2, CISD3, CKAP4, CKAP5, CKB, CLDN1, CLDN3, CLDN4, CLDN7, CLEC3B, CLIC1, CLIC2, CLIC4, CLINT1, CLNS1A, CLPP, CLTA, CLTB, CLTC, CLU, CMAS, CMBL, CMPK2, CNBP, CNDP2, CNN1, CNN2, CNN3, CNOT12, CNP, CNRIP1, CNTN1, COASY, COG3, COL12A1, COL14A1, COL15A1, COL18A1, COL1A1, COL1A2, COL3A1, COL4A1, COL4A2, COL6A1, COL6A2, COL6A3, COL6A5, COL7A1, COLGALT1, COMMD7, COMT, COPA, COPB1, COPB2, COPE, COPG1, COPG2, COPS2, COPS3, COPS4, COPS5, COPS6, COPS7A, COPS8, COPZ1, COQ5, CORO1A, CORO1B, CORO1C, CORO2A, COTL1, COXFA4, CPD, CPE, CPNE1, CPNE2, CPNE3, CPOX, CPPED1, CPQ, CPSF6, CPSF7, CPT2, CPVL, CRABP1, CRABP2, CRACD, CRAT, CREG1, CRELD1, CRELD2, CRIP2, CRK, CRKL, CRMP1, CROCC, CRYAB, CRYL1, CRYZ, CS, CSAD, CSDE1, CSE1L, CSK, CSNK1A1, CSNK1E, CSNK2A1, CSPG4, CSRP1, CSRP2, CSTB, CTBP1, CTBS, CTH, CTNNA1, CTNNB1, CTNNBL1, CTNND1, CTSB, CTSD, CTSF, CTSH, CTSS, CTSZ, CTTN, CUL2, CUL3, CUL4A, CXXC4, CYFIP1, CYRIB, DAD1, DAG1, DAP, DARS1, DAZAP1, DBH, DBI, DBN1, DBNL, DBT, DCAKD, DCLK1, DCN, DCPS, DCTN1, DCTN2, DCTN3, DCTN4, DCXR, DDAH1, DDAH2, DDB1, DDOST, DDT, DDX1, DDX17, DDX23, DDX39A, DDX39B, DDX3X, DDX41, DDX42, DDX46, DDX5, DDX50, DDX6, DECR1, DECR2, DEK, DENR, DEPDC7, DERA, DES, DHRS1, DHRS3, DHRS7, DHX15, DHX40, DHX9, DIABLO, DIS3, DKC1, DLAT, DLD, DLG1, DLST, DNAJA2, DNAJB1, DNAJB11, DNAJC10, DNAJC11, DNAJC3, DNAJC7, DNASE2, DNM1L, DNM2, DNPEP, DOCK9, DPP3, DPT, DPYD, DPYSL2, DPYSL3, DRG1, DRG2, DSG4, DSP, DSTN, DTD2, DTNA, DTYMK, DUSP15, DUSP3, DYNC1H1, DYNC1I2, DYNC1LI1, DYNC1LI2, DYNLRB2, DYNLT1, DYSF, EBP, ECH1, ECHDC1, ECHDC2, ECHDC3, ECHS1, ECI1, ECM1, ECPAS, EDC4, EDF1, EDIL3, EEA1, EEF1A1, EEF1B2, EEF1D, EEF1E1, EEF1G, EEF2, EFEMP1, EFEMP2, EFHC2, EFHD2, EFTUD2, EGFR, EHBP1L1, EHD1, EHD2, EHD3, EHD4, EIF1AX, EIF2A, EIF2AK2, EIF2B3, EIF2S1, EIF2S2, EIF2S3, EIF3M, EIF4A1, EIF4A2, EIF4A3, EIF4B, EIF4E, EIF4G1, EIF4G2, EIF4H, EIF5, EIF5A, EIF5B, EIPR1, ELANE, ELAPOR1, ELAVL1, ELMOD2, ELN, ELOB, EMB, EMC1, EMC2, EMC4, EMC6, EMD, EMILIN1, EMILIN2, EML1, EML2, EML4, EML5, EMP2, ENDOD1, ENGASE, ENO2, ENO3, ENOPH1, ENPP6, ENTPD1, ENY2, EPB41, EPB41L1, EPB41L2, EPB41L3, EPCAM, EPG5, EPHX1, EPN1, EPRS1, ERGIC1, ERGIC3, ERH, ERI3, ERLEC1, ERLIN2, ERMP1, ERO1B, ERP29, ERP44, ERVW-1, ESD, ESYT1, ESYT2, ETF1, ETFA, ETFB, ETFDH, EWSR1, EXOSC8, EYA2, EZR, F11R, F12, F2, F3, F5, F9, FAABTP, FABP3, FAH, FAM120A, FAM162A, FAM169A, FAM174B, FAM3C, FAM3D, FARP1, FARSA, FARSB, FASN, FAU, FBL, FBLN1, FBLN2, FBLN5, FBN1, FBP1, FBXO7, FCGRT, FDPS, FER1L6, FERMT2, FGA, FGB, FGG, FGL2, FH, FHL1, FHL2, FHL3, FIS1, FKBP10, FKBP1A, FKBP2, FKBP3, FKBP4, FKBP5, FKBP9, FLII, FLNA, FLNB, FLNC, FLOT2, FMR1, FN1, FNTA, FRAS1, FRZB, FSCN1, FTH1, FUBP1, FUBP3, FUNDC2, FUS, FZD2, G3BP1, G3BP2, G6PD, GAA, GALE, GALK1, GALK2, GALM, GANAB, GANC, GAP43, GAPDH, GAPDHS, GAR1, GART, GATD1, GBA1, GBE1, GC, GCC1, GCDH, GCLC, GCLM, GCN1, GDA, GDI1, GDI2, GDPD3, GET3, GET4, GFPT1, GFUS, GGCT, GHITM, GLA, GLB1, GLG1, GLIPR2, GLMN, GLO1, GLOD4, GLRX, GLRX3, GLRX5, GLS, GLUD1, GLUL, GMDS, GMFG, GMPPA, GMPPB, GMPS, GNA11, GNA13, GNAI1, GNAI2, GNAI3, GNAO1, GNAS, GNB1, GNB2, GNB3, GNB4, GNG10, GNG12, GNG5, GNG7, GNL3, GNPDA1, GNPDA2, GNS, GOLGB1, GOLPH3, GOSR2, GOT1, GOT2, GPA33, GPC4, GPD1L, GPD2, GPHN, GPI, GPM6A, GPNMB, GPR22, GPS1, GPT, GPX1, GPX3, GPX4, GRB2, GRHPR, GRSF1, GSDMD, GSK3B, GSN, GSPT1, GSR, GSS, GSTM3, GSTO1, GSTP1, GSTZ1, GTF2I, GUSB, GYG1, GYS1, HACD3, HACL2, HADH, HADHA, HADHB, HAGH, HAPLN1, HARS1, HAT1, HCFC1, HDAC1, HDAC7, HDGF, HDGFL2, HDGFL3, HDHD2, HDLBP, HEBP1, HEBP2, HERC4, HEXA, HEXB, HGS, HIBADH, HIBCH, HID1, HIKESHI, HINT1, HINT2, HIPK3, HK1, HM13, HMGB1, HMGB2, HMGB3, HMGCL, HMGN1, HMGN2, HMGN3, HMGN5, HMOX2, HNMT, HNRNPA0, HNRNPA1, HNRNPA2B1, HNRNPA3, HNRNPAB, HNRNPC, HNRNPD, HNRNPDL, HNRNPH3, HNRNPK, HNRNPL, HNRNPM, HNRNPR, HNRNPU, HNRNPUL1, HNRNPUL2, HP1BP3, HPCAL1, HPRT1, HPX, HRAS, HRG, HSD17B10, HSD17B11, HSD17B12, HSD17B4, HSDL2, HSP90AA1, HSP90AB1, HSP90B1, HSPA12A, HSPA12B, HSPA2, HSPA4, HSPA4L, HSPA5, HSPA8, HSPA9, HSPB1, HSPB6, HSPB8, HSPD1, HSPG2, HSPH1, HUWE1, HYI, HYOU1, IAH1, IARS1, IARS2, IDH1, IDH2, IDH3A, IDH3B, IDH3G, IDO1, IER3IP1, IER5, IFI30, IGF2BP2, IGF2R, IGFBP3, IK, IKBIP, IL1A, IL1R2, ILF2, ILF3, ILK, IMMT, IMPA1, IMPA2, INA, IPO5, IPO7, IQGAP1, IQGAP2, IRAG1, IRF2BP2, IRF2BPL, IRF6, IRS2, ISG15, ISG20, ISOC1, ISOC2, IST1, ISYNA1, ITGA1, ITGA2, ITGA3, ITGA5, ITGA6, ITGA7, ITGA9, ITGAV, ITGB1, ITGB4, ITIH1, ITIH2, ITIH3, ITIH5, ITM2B, ITPA, ITPR1, ITPR3, ITSN2, IVD, IVNS1ABP, JPH2, JUP, KANK2, KATNAL2, KCTD12, KGD4, KHDRBS1, KHSRP, KIAA1217, KIF13A, KIF21B, KIF5B, KIFBP, KLC1, KMO, KNG1, KPNA3, KPNA4, KPNA5, KPNB1, KRAS, KRT13, KRT18, KRT19, KRT3, KRT7, KRT74, KRT8, KRT9, KTN1, KYAT1, L1CAM, L2HGDH, LACTB, LACTB2, LAMA2, LAMA4, LAMA5, LAMB1, LAMB2, LAMC1, LAMC3, LAMP1, LAMP2, LAMTOR1, LANCL1, LAP3, LARP1, LARP7, LARS1, LASP1, LBR, LCMT1, LCN8, LCP1, LDHA, LDHB, LEMD2, LETM1, LGALS1, LGALS3, LHFPL1, LIG1, LIMA1, LIMCH1, LIMS1, LIMS2, LIN7C, LLGL2, LMAN1, LMAN2, LMAN2L, LMNA, LMNB1, LMNB2, LMO7, LMOD1, LNPEP, LNPK, LONP1, LPCAT3, LPO, LPP, LRBA, LRG1, LRP1, LRPAP1, LRPPRC, LRRC43, LRRC47, LRRC59, LSAMP, LSM2, LSM3, LSM4, LSM6, LSM7, LSP1, LTA4H, LTBP2, LTBP4, LUC7L, LUM, LXN, LYN, LYPLA1, LYPLA2, LYZ, LZIC, M6PR, MACROD1, MACROD2, MAGOH, MAGT1, MAL2, MAMDC2, MAN2B1, MANEA, MANF, MAOA, MAP1A, MAP1B, MAP1LC3B, MAP1S, MAP2K1, MAP2K2, MAP2K3, MAP2K4, MAP2K6, MAP3K20, MAP4, MAP7, MAPK1, MAPK13, MAPK14, MAPK15, MAPK3, MAPK6, MAPK9, MAPKAPK5, MAPRE1, MAPRE3, MARCKS, MARCKSL1, MARVELD1, MAT2A, MAT2B, MATN2, MATR3, MAVS, MBNL2, MCAM, MCCC1, MCCC2, MCM3, MCTS1, MCU, MDH1, MDH2, MDK, ME1, ME2, MECP2, MECR, MEMO1, MESD, METAP2, MFAP2, MFAP4, MFAP5, MFGE8, MGST1, MGST3, MIA3, MIF, MINDY1, MINK1, MLEC, MME, MMP7, MMUT, MOB1B, MOGS, MOXD1, MPC2, MPDU1, MPI, MPP7, MPRIP, MPST, MPZ, MPZL3, MRC2, MRE11, MRI1, MRPL12, MRPS27, MSN, MSRA, MSRB3, MTA2, MTAP, MTCH2, MTCL2, MTDH, MTHFD1, MTHFD1L, MTPN, MUC2, MVK, MVP, MXRA7, MYADM, MYBBP1A, MYH10, MYH11, MYH14, MYH9, MYL1, MYL12B, MYL6, MYL9, MYLK, MYO1B, MYO1C, MYO1D, MYO6, MYOF, MYT1, NACA, NAE1, NAGA, NAGK, NAMPT, NANS, NAP1L1, NAP1L4, NAPA, NAPEPLD, NARS1, NASP, NAT14, NCALD, NCAM1, NCAN, NCDN, NCEH1, NCKAP1, NCLN, NDRG1, NDRG2, NDRG4, NDUFA10, NDUFA12, NDUFA13, NDUFA2, NDUFA6, NDUFA8, NDUFA9, NDUFAB1, NDUFB10, NDUFB2, NDUFB3, NDUFB4, NDUFB5, NDUFB6, NDUFB7, NDUFB8, NDUFB9, NDUFS1, NDUFS2, NDUFS3, NDUFS4, NDUFS5, NDUFS6, NDUFS7, NDUFS8, NDUFV1, NDUFV2, NDUFV3, NECTIN2, NEDD8, NEFL, NEFM, NEK7, NEK9, NELFB, NES, NEXN, NFIB, NFIC, NFIX, NHERF1, NHERF2, NHLRC2, NIBAN1, NIBAN2, NID1, NID2, NIF3L1, NIPSNAP1, NIPSNAP2, NIPSNAP3A, NIT1, NIT2, NME2, NME3, NMI, NMNAT1, NMRAL1, NMT1, NNT, NOLC1, NOMO2, NONO, NOP2, NOP56, NOP58, NPC2, NPEPL1, NPEPPS, NPHP1, NPL, NPLOC4, NPM1, NPTN, NQO1, NR1D2, NRAS, NRDC, NRP2, NSD1, NSDHL, NSF, NSFL1C, NSUN2, NT5C2, NT5DC3, NT5E, NTN1, NUCB1, NUCB2, NUCKS1, NUCLEOLIN, NUDC, NUDCD2, NUDT16, NUDT2, NUDT21, NUDT3, NUDT5, NUMA1, NUP155, NUP210, NUP35, NUP54, NUP98, NUTF2, NXN, OARD1, OAT, OCIAD1, OGA, OGDH, OGN, OLA1, OLFML1, OLFML3, OMG, OPA1, OPLAH, OPTN, ORMDL2, OSBP, OSBPL8, OSGEP, OSTC, OSTF1, OTC, OTUB1, OTUD6B, OXCT1, OXSR1, P2RX4, P3H1, P4HA1, P4HB, PA2G4, PABPC1, PABPN1, PACSIN2, PACSIN3, PAFAH1B2, PAFAH1B3, PAICS, PAK2, PALLD, PALM, PAM, PAPLN, PAPSS1, PARK7, PARP1, PARP9, PARVA, PAWR, PBXIP1, PCBD1, PCBD2, PCBP2, PCCA, PCCB, PCK2, PCMT1, PCNA, PCNP, PCOLCE, PCYOX1, PCYT1A, PDAP1, PDCD10, PDCD4, PDCD5, PDCD6, PDCD6IP, PDE5A, PDE6D, PDHA1, PDHB, PDIA3, PDIA4, PDIA5, PDIA6, PDK2, PDK3, PDLIM1, PDLIM3, PDLIM4, PDLIM5, PDLIM7, PDP1, PDPR, PDS5B, PDXDC1, PDXK, PDZK1, PEA15, PEBP1, PEF1, PELP1, PEPD, PERP, PFAS, PFDN2, PFKFB2, PFKL, PFKP, PFN1, PFN2, PGAM1, PGD, PGK1, PGLS, PGM1, PGM2, PGM2L1, PGM3, PGM5, PGPEP1, PGRMC1, PGRMC2, PHB1, PHB2, PHPT1, PI16, PICALM, PIDD1, PIK3CA, PIN1, PIP4K2A, PITHD1, PITPNA, PITPNB, PITRM1, PKDREJ, PKM, PLAA, PLCB1, PLCB4, PLCD3, PLCG2, PLD3, PLEC, PLEKHA6, PLEKHO2, PLG, PLGRKT, PLIN3, PLN, PLOD1, PLOD3, PLP2, PLPP1, PLPP3, PLS3, PLVAP, PLXNB2, PML, PMM2, PMPCB, PMVK, PNCK, PNN, PNPT1, PODXL, POGLUT1, POGLUT2, POLA2, POLG2, POLR1A, POLR2H, POMGNT2, PON3, POSTN, PPA1, PPA2, PPAT, PPEF1, PPFIBP1, PPIA, PPIB, PPIL1, PPM1A, PPM1B, PPM1G, PPME1, PPP1CA, PPP1CB, PPP1CC, PPP1R12A, PPP1R12B, PPP1R14A, PPP1R16B, PPP1R7, PPP2CA, PPP2R1A, PPP2R2A, PPP2R5A, PPP2R5D, PPP2R5E, PPP3CA, PRDX1, PRDX2, PRDX3, PRDX4, PRDX5, PRDX6, PRELP, PREP, PREPL, PRKAA1, PRKAB2, PRKAG1, PRKAR1A, PRKAR1B, PRKAR2A, PRKAR2B, PRKCB, PRKCD, PRKCG, PRKCSH, PRKG1, PRKRA, PRMT1, PRMT5, PRND, PROCR, PRPF19, PRPF38A, PRPF6, PRPF8, PRPH, PRPS1, PRPS2, PRPSAP1, PRR11, PRR3, PRRC1, PRRG1, PRXL2B, PSAP, PSAT1, PSEN2, PSIP1, PSMA1, PSMA2, PSMA3, PSMA4, PSMA5, PSMA6, PSMA7, PSMB1, PSMB10, PSMB2, PSMB3, PSMB4, PSMB5, PSMB6, PSMB7, PSMB8, PSMC1, PSMC2, PSMC3, PSMC4, PSMC5, PSMC6, PSMD1, PSMD10, PSMD11, PSMD12, PSMD13, PSMD14, PSMD2, PSMD3, PSMD5, PSMD6, PSMD8, PSMD9, PSME1, PSME2, PSMF1, PSMG2, PSPC1, PSTK, PTBP1, PTBP3, PTGDS, PTGES3, PTGFRN, PTGIS, PTGR1, PTGR3, PTK2, PTK7, PTMA, PTPA, PTPN11, PTRH2, PTX3, PUDP, PUF60, PURA, PURB, PXN, PYCR3, PYGB, PYGM, PYM1, QDPR, QPCT, QPRT, QSOX1, QTRT2, RAB10, RAB11A, RAB11B, RAB13, RAB14, RAB18, RAB1A, RAB1B, RAB21, RAB22A, RAB25, RAB27B, RAB2A, RAB35, RAB3D, RAB3GAP2, RAB4A, RAB5A, RAB5B, RAB5C, RAB6A, RAB7A, RAB8A, RAB8B, RAC1, RAC2, RACK1, RAD23B, RAD50, RALA, RALB, RALY, RAN, RANBP1, RANBP3, RANGAP1, RAP1A, RAP1B, RAP1GDS1, RARS1, RASEF, RASGRP4, RASSF8, RAVER1, RBBP4, RBBP7, RBM12, RBM23, RBM25, RBM47, RBM4B, RBM8A, RBMX, RBP1, RBP4, RBPMS, RBX1, RC3H1, RCC1, RCC2, RCN1, RCN2, RCN3, RCOR2, RDH11, RDX, REEP5, REEP6, RELA, RER1, REXO2, RFTN1, RGS14, RHOA, RHOB, RHOC, RHOG, RIC8B, RIF1, RIMKLA, RING1, RMDN1, RNASE4, RNH1, RNMT, RNPEP, RNPS1, RO60, ROCK1, ROCK2, RP2, RPA2, RPL10, RPL10A, RPL11, RPL13, RPL13A, RPL14, RPL15, RPL18, RPL18A, RPL19, RPL21, RPL22, RPL23, RPL23A, RPL24, RPL26, RPL27, RPL27A, RPL28, RPL3, RPL30, RPL31, RPL32, RPL34, RPL35, RPL35A, RPL36, RPL37A, RPL38, RPL39, RPL4, RPL5, RPL6, RPL7, RPL7A, RPL8, RPL9, RPLP0, RPLP2, RPN1, RPN2, RPRD1B, RPS10, RPS11, RPS12, RPS13, RPS14, RPS15, RPS15A, RPS16, RPS17, RPS18, RPS19, RPS2, RPS20, RPS21, RPS24, RPS25, RPS26, RPS27A, RPS27L, RPS28, RPS29, RPS3, RPS3A, RPS5, RPS6, RPS6KA3, RPS7, RPS8, RPS9, RPSA, RRAS, RRAS2, RRBP1, RSU1, RTCA, RTCB, RTEL1, RTN3, RTN4, RUFY3, RUVBL1, RUVBL2, S100A10, S100A11, S100A4, S100A6, S100A7, S100A8, S100A9, S100P, SAAL1, SACM1L, SAE1, SAMHD1, SAMM50, SAP18, SAR1A, SAR1B, SARNP, SART3, SBDS, SBSPON, SCAMP2, SCAMP3, SCAMP4, SCARB2, SCCPDH, SCFD1, SCIN, SCLY, SCNM1, SCP2, SCRIB, SCRN1, SCRN2, SDCBP, SDF4, SDHA, SDHB, SDHC, SEC11A, SEC11C, SEC13, SEC16A, SEC23A, SEC23IP, SEC24A, SEC24C, SEC24D, SEC31A, SEC61A1, SEC61B, SEC62, SEH1L, SEL1L, SELENBP1, SELENOH, SEPHS1, SEPSECS, SEPTIN10, SEPTIN11, SEPTIN6, SEPTIN7, SEPTIN8, SEPTIN9, SERBP1, SERINC5, SERPINB1, SERPINB5, SERPIND1, SERPINF1, SERPINF2, SERPING1, SERPINH1, SERPINI1, SET, SF1, SF3A1, SF3A2, SF3A3, SF3B1, SF3B2, SF3B3, SF3B6, SFN, SFPQ, SFRP1, SFXN1, SGCB, SGCD, SGTA, SH2D4A, SH3BGRL, SH3BGRL2, SH3BGRL3, SH3GL2, SH3GLB1, SH3GLB2, SH3PXD2A, SHMT1, SHMT2, SHTN1, SIGMAR1, SIRT2, SKIC2, SKP1, SLC12A2, SLC25A1, SLC25A11, SLC25A12, SLC25A13, SLC25A3, SLC25A6, SLC26A2, SLC29A1, SLC2A3, SLC35B2, SLC3A2, SLC44A2, SLC44A3, SLC44A4, SLC4A1, SLC75A1, SLC7A8, SLC9A1, SLIRP, SLK, SLMAP, SLTM, SMAP1, SMARCA2, SMARCB1, SMARCC2, SMARCE1, SMC1A, SMC3, SMOC2, SMPD2, SMPDL3A, SMS, SMTN, SMU1, SNAP23, SNAPC4, SNCG, SND1, SNIP1, SNRNP200, SNRNP40, SNRNP70, SNRPA, SNRPA1, SNRPB2, SNRPD1, SNRPD2, SNRPD3, SNRPE, SNTA1, SNTB1, SNTB2, SNU13, SNX1, SNX12, SNX2, SNX27, SNX3, SNX5, SNX6, SOD1, SOD2, SOD3, SON, SORBS1, SORBS2, SORBS3, SPART, SPCS1, SPCS2, SPCS3, SPINK1, SPON1, SPRYD4, SPTAN1, SPTBN1, SPTLC1, SQOR, SRI, SRM, SRP54, SRP68, SRP72, SRPRA, SRRM1, SRRM2, SRRT, SRSF1, SRSF11, SRSF12, SRSF2, SRSF3, SRSF4, SRSF5, SRSF6, SRSF7, SRSF9, SSB, SSH3, SSR1, SSR3, SSR4, SSRP1, ST13, STAG2, STARD10, STAT1, STAT3, STIM1, STIP1, STK26, STK38, STK4, STOM, STOML2, STRADA, STRAP, STRBP, STRN3, STT3A, STT3B, STUB1, STX12, STX4, STX7, STXBP1, STXBP2, STXBP3, SUB1, SUCLA2, SUCLG1, SUCLG2, SUGT1, SUMO3, SUN1, SUN2, SUPT16H, SURF4, SVIL, SYN2, SYNC, SYNCRIP, SYNE2, SYNGR2, SYNGR3, SYNJ2BP, SYNM, SYNPO2, SYVN1, TACC1, TACSTD2, TAGLN, TAGLN2, TALDO1, TAP1, TAP2, TAPBP, TARDBP, TARS1, TARS3, TATDN1, TBCA, TBCB, TBCD, TBL1XR1, TBX3, TCEA1, TCERG1, TCP1, TECR, TES, TFAM, TFCP2, TFG, TFRC, TGFB1I1, TGFBI, TGM2, TGOLN2, THOC1, THOP1, THRAP3, THUMPD3, THY1, THYN1, TIA1, TIGD4, TIMM13, TIMM44, TIMM8A, TIMP1, TIMP4, TINAGL1, TINF2, TJP1, TJP2, TK2, TKFC, TKTL1, TLE3, TLN1, TLN2, TLR2, TM9SF2, TM9SF3, TM9SF4, TMA7, TMCO1, TMED10, TMED2, TMED3, TMED4, TMED7, TMED9, TMEM109, TMEM131L, TMEM167A, TMEM205, TMEM231, TMEM33, TMEM43, TMEM65, TMOD1, TMOD3, TMPO, TMSB4X, TMT1A, TMTC3, TMX1, TMX4, TNC, TNPO1, TNS1, TNXB, TOMM40, TOMM70, TOP1, TOP2B, TOR1AIP1, TP53BP1, TP53RK, TPD52, TPD52L1, TPD52L2, TPI1, TPK1, TPM1, TPM2, TPM3, TPM4, TPP1, TPPP3, TPR, TPRG1L, TPT1, TRA2B, TRAF3IP3, TRAP1, TRAPPC3, TRAPPC6A, TRDMT1, TRIM2, TRIM25, TRIM28, TRIM3, TRIM36, TRIOBP, TRMT112, TRNT1, TSFM, TSG101, TSLIG3B, TSN, TSNAX, TSPAN1, TSPAN13, TSPAN2, TSSK3, TTC34, TTC38, TTC6, TTLL12, TTN, TTR, TUBB, TUBB2A, TUBB2B, TUBB3, TUBB4A, TUBB6, TUBGCP3, TUFM, TWF1, TWF2, TXNDC12, TXNDC17, TXNDC5, TXNL1, TXNRD1, TYMP, U2AF1, U2AF2, U2SURP, UAP1, UBA1, UBA2, UBA3, UBA5, UBA6, UBAP2L, UBE2D2, UBE2I, UBE2K, UBE2L3, UBE2M, UBE2N, UBE2V2, UBE3A, UBLCP1, UBQLN1, UBTF, UBXN1, UBXN4, UCHL1, UCHL3, UCK1, UCKL1, UFC1, UFD1, UFL1, UFSP2, UGDH, UGGT1, UGP2, UMPS, UNC13B, UNC45A, UPF1, UPF2, UPP1, UPRT, UROD, USO1, USP10, USP14, USP39, USP4, USP43, USP47, USP5, USP7, USP9X, UTRN, VAC14, VAMP3, VAMP8, VAPA, VAPB, VARS1, VASP, VAT1, VAT1L, VBP1, VCAM1, VCAN, VCL, VCP, VDAC1, VDAC2, VDAC3, VILL, VIM, VKORC1, VMA21, VPS13B, VPS13C, VPS25, VPS26A, VPS26B, VPS29, VPS35, VPS36, VPS4A, VPS4B, VTA1, VTN, VWA1, VWF, WARS1, WASF2, WASL, WDR1, WDR18, WDR73, WDR77, WDR82, WFS1, XPNPEP1, XPO1, XPO7, XRCC5, XRCC6, XRN2, YAP1, YARS1, YBX1, YKT6, YTHDF1, YWHAB, YWHAE, YWHAG, YWHAH, YWHAQ, YWHAZ, ZG16B, ZNF207, ZNF428, ZYX

Column: supplementary_data_3_ioaf209.xlsx-Sheet1-Proteins_unique_to_the_koala_prostate_and_human_seminal_vesicles_with_functional_annotations
Genes (5): AKR1E2, BBOX1, GDA, LRRC43, PON3
